Paper: PMC3524318
Gene lists read by software from the paper's tables and supplementary files (Rummagene). Names were converted to human gene symbols, whatever the organism studied; row order is not kept.

Column: 1752-0509-6-S3-S9.nxml--Gene
Caption: is composed of several large incoming-edge hubs and reflects a star shape topology. The **1**  List of the 10 most important incoming-edge hubsCEACAM6EPAS1CALB2UPK1AKRT81PDZK1MT2AFANCD2C20orf160WDR51A
Genes (10): EPAS1, CCM2L, PDZK1, KRT81, MT2A, FANCD2, CEACAM6, UPK1A, POC1A, CALB2
